Paper: PMC10040674
Gene lists read by software from the paper's tables and supplementary files (Rummagene). Names were converted to human gene symbols, whatever the organism studied; row order is not kept.

Column: fimmu-14-1112672.nxml--Characteristics
Caption: regression analysis confirmed that FGL1 expression is an independent risk factor for HCC ( **Table 1**)  Univariate Cox regression analysis of potential prognostic factors in HCCAGECD103FGL1GluALTTBDBALBHgb
Genes (5): RENBP, FGL1, ITGAE, ALB, GPT
